Paper: PMC12689730
Source: Rummagene, which extracts columns of genes from supplementary tables. Genes are given as human symbols even where the study used another organism, and not in the table's order.

Column: 12035_2025_Article_5574.nxml-Table_1-Gene
Genes (8): BAG3, CALM1, GAPDH, MET, NOTCH1, SYT1, TJP1, VAMP2

Column: 12035_2025_5574_MOESM2_ESM.xlsx-Table_S1-Table_S1_1728_Palmitoylation-Related_Genes_with_a_relevance_scorescore_1_019_the_median_score_obtained_from_GeneCards
Genes (1727): AAAS, ABCA1, ABCA12, ABCA3, ABCA7, ABCB11, ABCB4, ABCC3, ABCC8, ABCC9, ABCD1, ABCD4, ABCG1, ABCG5, ABCG8, ABHD10, ABHD12, ABHD13, ABHD17A, ABHD17B, ABHD17C, ABHD4, ABHD5, ACAA1, ACAA2, ACACA, ACACB, ACAD8, ACAD9, ACADL, ACADM, ACADS, ACADSB, ACADVL, ACAP1, ACAP2, ACAT1, ACBD5, ACBD6, ACER1, ACER2, ACOT1, ACOT11, ACOT13, ACOT2, ACOT4, ACOT7, ACOT8, ACOT9, ACOX1, ACOX2, ACOX3, ACP6, ACSBG2, ACSF3, ACSL1, ACSL3, ACSL4, ACSL5, ACSL6, ACTA2, ACTC1, ACTN2, ADA, ADAM10, ADAMTS2, ADGRG1, ADGRV1, ADH1C, ADH5, ADORA1, ADPRH, ADRA2A, ADRB1, ADRB2, ADRB3, AGA, AGAP1, AGAP2, AGK, AGL, AGPAT1, AGPAT2, AGPAT3, AGPAT4, AGPAT5, AGPS, AGXT, AHDC1, AHI1, AICDA, AIPL1, AIRE, AK2, AKAP13, AKAP5, AKAP9, AKR1B1, AKT1, ALDH16A1, ALDH18A1, ALDH1A2, ALDH3A2, ALDH7A1, ALDOA, ALDOB, ALG1, ALG6, ALMS1, ALOX12B, ALOXE3, ALPK3, ALPL, AMFR, AMPD1, AMPD2, AMT, ANK2, ANKFY1, ANKRD1, ANO10, ANO5, ANTXR2, ANXA9, AP1AR, AP1M1, AP3B1, APH1A, APOA1, APOA4, APOA5, APOB, APOC1, APOC2, APOC3, APOE, APP, AQP4, AQP9, AR, ARAF, ARF6, ARFGAP1, ARG1, ARG2, ARHGAP29, ARHGAP45, ARHGDIA, ARHGEF1, ARHGEF2, ARHGEF28, ARHGEF3, ARL13B, ARL6, ARMC3, ARSA, ARSB, ARX, ASAH1, ASAH2, ASAH2B, ASAP1, ASGR1, ASGR2, ASL, ASNS, ASPA, ASPG, ASS1, ATF6B, ATM, ATP10A, ATP10B, ATP10D, ATP11A, ATP11B, ATP11C, ATP13A2, ATP1B1, ATP2B2, ATP5F1E, ATP6V0A2, ATP6V0A4, ATP6V1B1, ATP6V1E1, ATP7A, ATP7B, ATP8A1, ATP8A2, ATP8B1, ATP8B2, ATP8B3, ATP8B4, ATP9A, ATRX, AUH, AVPR1A, AVPR2, AWAT1, AWAT2, B3GALT5, B3GAT1, B3GNT5, B9D1, B9D2, BAAT, BACE1, BAG3, BAG6, BBS1, BBS10, BBS12, BBS2, BBS4, BBS5, BBS7, BBS9, BCAM, BCAR1, BCHE, BCKDHA, BCKDHB, BCS1L, BDH1, BDKRB2, BEST1, BGN, BLK, BLM, BLOC1S3, BLOC1S6, BMP1, BMP8B, BRAF, BRIP1, BSND, BTD, BTK, C19orf12, CACNA1C, CACNA1S, CACNA2D1, CACNB2, CAD, CALM1, CALM2, CALM3, CALR3, CANX, CAP1, CAPN2, CAPN3, CASP10, CASP3, CASP4, CASP6, CASP8, CASQ2, CAV1, CAV3, CAVIN1, CAVIN2, CAVIN3, CBL, CBS, CC2D2A, CCDC8, CCDC88C, CCN3, CCN6, CCR5, CCT3, CD151, CD1A, CD1B, CD1C, CD1D, CD1E, CD247, CD274, CD36, CD3D, CD3E, CD3G, CD4, CD40, CD40LG, CD44, CD53, CD59, CD63, CD80, CD81, CD82, CD8A, CD8B, CD9, CDC42, CDC42BPA, CDC42BPB, CDC42BPG, CDCA7, CDCA7L, CDH23, CDIPT, CDS1, CDS2, CEL, CELSR2, CEP104, CEP290, CEPT1, CERK, CERKL, CERS1, CERS3, CERS4, CERS5, CERS6, CERT1, CES1, CETP, CFAP44, CFLAR, CFTR, CGAS, CHAT, CHD7, CHIC1, CHIC2, CHKA, CHMP1A, CHN1, CHN2, CHPT1, CHRM2, CHRNE, CHRNG, CHST6, CIB2, CIITA, CIT, CKAP4, CKB, CKM, CKMT1B, CKMT2, CLC, CLCF1, CLCN1, CLCN5, CLDN14, CLIC1, CLIP3, CLN3, CLN5, CLN6, CLN8, CLP1, CLRN1, CNGA1, CNGB1, CNGB3, CNR1, CNR2, CNTNAP2, COASY, COL3A1, COL4A3, COL4A4, COL4A5, COL5A1, COL5A2, COL7A1, COLQ, COQ2, CORO1A, CP, CPD, CPLANE1, CPNE1, CPNE6, CPS1, CPSF7, CPT1A, CPT1B, CPT1C, CPT2, CPTP, CRAT, CRK, CRLF1, CRPPA, CRTAP, CRYAB, CS, CSK, CSKMT, CSNK2B, CSRP3, CTC1, CTF1, CTNNA3, CTNNB1, CTNND1, CTNS, CTSA, CTSD, CTSF, CTSK, CUL7, CWC27, CXCL16, CXCL8, CYB561A3, CYB5A, CYBA, CYBB, CYCS, CYP11A1, CYP11B1, CYP17A1, CYP1A2, CYP1B1, CYP21A2, CYP27A1, CYP27B1, CYP2C19, CYP2D6, CYP3A4, CYP3A5, CYP4F22, CYP7B1, DAGLA, DAGLB, DBI, DBT, DCAF17, DCLRE1C, DCUN1D3, DDB2, DDC, DDHD1, DDHD2, DDX39B, DECR1, DEF8, DERL2, DES, DESI1, DESI2, DGAT1, DGAT2, DGAT2L6, DGKA, DGKB, DGKD, DGKE, DGKG, DGKH, DGKI, DGKK, DGKQ, DGKZ, DHCR7, DHDDS, DHH, DHX16, DKK1, DLD, DLG4, DLG5, DMD, DNAJC19, DNAJC5, DNAJC5B, DNAL1, DNMT3B, DOCK7, DOCK8, DOK7, DOLK, DPYD, DRD1, DRD2, DRD3, DRD4, DSC2, DSG2, DSP, DTNA, DTNBP1, DYNC2H1, DYSF, ECHS1, EDA, EDN1, EDNRA, EDNRB, EEF1G, EFEMP2, EFR3A, EFR3B, EGFR, EHMT2, EIF2B1, EIF2B2, EIF2B3, EIF2B4, EIF2B5, EIF2S1, ELN, ELOVL2, ELOVL6, ELP1, EMD, EML3, ENO3, ENPP2, ENPP6, ENPP7, ENTPD1, EPB41L1, EPG5, EPHX2, EPS15, ERBIN, ERCC2, ERCC3, ERCC4, ERCC5, ERCC6, ERCC8, ESCO2, ESR1, ESR2, ETFA, ETFB, ETFDH, ETHE1, EVC2, EXOSC3, EXOSC9, EYA4, EYS, EZR, F2R, F2RL1, F9, FA2H, FAAH, FABP12, FABP6, FADD, FADS1, FADS2, FADS3, FAH, FAM161A, FANCA, FANCB, FANCC, FANCD2, FANCE, FANCF, FANCG, FANCI, FANCL, FAS, FASLG, FASN, FBN1, FBN2, FBXL4, FBXO32, FEN1, FHL1, FKBP10, FKRP, FKTN, FLAD1, FLNA, FLNC, FLOT1, FLOT2, FMO3, FMR1, FNBP1, FNBP1L, FOXH1, FOXN1, FOXP3, FOXRED1, FRAS1, FREM2, FSCN1, FUCA1, FXYD1, FXYD3, FYN, G6PC1, GAA, GABRB3, GABRG2, GAD2, GAL3ST1, GALC, GALE, GALK1, GALNS, GALT, GAMT, GANAB, GAP43, GAPDH, GATA4, GATA6, GATM, GBA1, GBA2, GBE1, GBGT1, GCDH, GCK, GCKR, GDF1, GFM1, GFM2, GFPT1, GIPC1, GJA5, GJB2, GLA, GLB1, GLDC, GLE1, GLTP, GLTPD2, GLUL, GM2A, GMIP, GNA11, GNA13, GNA14, GNAI1, GNAI2, GNAQ, GNAS, GNAZ, GNE, GNPAT, GNPTAB, GNPTG, GNS, GOLGA2, GOLGA7, GOLGA7B, GPA33, GPAA1, GPAM, GPAT3, GPAT4, GPD1L, GPHN, GPLD1, GPM6A, GPR119, GRHPR, GRIA1, GRIA2, GRID2IP, GRIN2B, GRIP1, GRK4, GRK6, GRM4, GSDMA, GSDMB, GSDMC, GSDMD, GSDME, GSK3B, GSS, GUK1, GUSB, HADH, HADHA, HADHB, HAMP, HAND1, HAX1, HBA1, HBA2, HBB, HCFC1, HCK, HCN2, HCN4, HELLS, HERPUD1, HEXA, HEXB, HGSNAT, HHAT, HHATL, HINT1, HJV, HLA-A, HLA-B, HLA-DQA1, HLA-DRB1, HLCS, HMGCL, HMGCR, HNF1A, HNRNPA2B1, HOGA1, HPD, HPS1, HPS3, HPS4, HPS5, HPS6, HRAS, HSD17B10, HSD17B4, HSD3B2, HSD3B7, HSPA1A, HSPA8, HSPG2, HTR1A, HTR1B, HTT, HYAL1, HYCC1, HYLS1, IDS, IDUA, IFITM3, IFITM5, IFNA1, IFNAR1, IFT140, IFT20, IFT57, IGF2R, IHH, IKBKB, IL2RA, IL2RG, IL7R, INCENP, INPP5D, INPP5E, INPPL1, INS, ITGA2B, ITGA3, ITGA6, ITGB1, ITGB4, ITPA, ITPR1, IVD, JAG1, JAK3, JAM3, JMJD6, JMJD7-PLA2G4B, JPH2, JUN, JUP, KCNA1, KCNA5, KCND2, KCND3, KCNE1, KCNE2, KCNE3, KCNE5, KCNG4, KCNH2, KCNIP2, KCNIP3, KCNJ1, KCNJ2, KCNJ5, KCNJ8, KCNMA1, KCNQ1, KCTD7, KIF14, KLRB1, KRAS, KRT17, KSR1, KSR2, L1CAM, LAMA2, LAMA3, LAMA4, LAMB3, LAMC2, LAMP2, LAMTOR1, LAPTM4A, LARS1, LARS2, LAT, LBP, LCA5, LCAT, LCK, LCLAT1, LCT, LDAH, LDB3, LDHA, LDLR, LDLRAP1, LENG1, LHCGR, LHX3, LIFR, LIG3, LIG4, LILRB5, LIPA, LIPC, LIPE, LIPF, LIPG, LIPH, LIPI, LIPN, LMBRD1, LMNA, LOX, LOXHD1, LPAR1, LPAR2, LPAR3, LPAR4, LPAR5, LPAR6, LPCAT1, LPCAT2, LPCAT3, LPCAT4, LPGAT1, LPIN1, LPL, LRAT, LRP2, LRP6, LRPPRC, LTBP4, LYN, LYPLA1, LYPLA2, LYPLAL1, LYST, LZTR1, M6PR, MAK, MALT1, MAN2B1, MANBA, MAP2K1, MAP2K2, MAP6D1, MAPK1, MAPK10, MAPK14, MAT2A, MAVS, MB, MBLAC2, MBOAT4, MBOAT7, MC1R, MCCC1, MCCC2, MCEE, MCOLN1, MCPH1, MED12, MED17, MEFV, MESP2, MET, MFAP5, MFGE8, MFSD2A, MFSD8, MGAM, MGLL, MICA, MID1, MINDY2, MIP, MIS12, MKKS, MKS1, MLC1, MMAA, MMAB, MMACHC, MMADHC, MMUT, MOCS1, MOCS2, MOGAT1, MOGAT2, MOGAT3, MPI, MPL, MPP1, MPP2, MPP3, MPP4, MPP7, MPV17, MRAS, MRRF, MSGN1, MT3, MTA2, MTHFD1, MTM1, MTRR, MTTP, MUC1, MVK, MYBPC3, MYCL, MYH11, MYH6, MYH7, MYL2, MYL3, MYLK, MYLK2, MYMK, MYO7A, MYO9A, MYO9B, MYOD1, MYOT, MYOZ2, MYPN, MYRF, NAA11, NAGA, NAGLU, NAGS, NAPEPLD, NBAS, NBN, NCAM1, NCDN, NCEH1, NCF2, NCF4, NCSTN, NDEL1, NDUFAF2, NDUFAF5, NDUFS4, NDUFS6, NDUFS7, NDUFV1, NEB, NEBL, NECTIN2, NEK7, NEU1, NEXN, NF1, NFASC, NGLY1, NHEJ1, NIPAL4, NKX2-5, NKX2-6, NLRC5, NLRP3, NMT1, NMT2, NOD1, NOD2, NONO, NOS1AP, NOS2, NOS3, NOTCH1, NPC1, NPC2, NPHP1, NPHP3, NPHS1, NPHS2, NPPA, NR0B1, NR1H2, NR2F2, NRAS, NSMAF, NTRK1, NTSR1, NUP88, OAT, OBSL1, OCA2, OCRL, OLR1, OPA3, OPTN, OSBPL1A, OSBPL2, OSTM1, OTC, OTOF, OXA1L, P2RX7, P3H1, P4HB, PAFAH1B2, PAFAH1B3, PAFAH2, PAH, PALM, PALS1, PALS2, PANK2, PANK3, PAQR9, PARK7, PASK, PAX7, PC, PCBD1, PCCA, PCCB, PCDH15, PCOLCE2, PCSK7, PCSK9, PCTP, PCYT1A, PCYT1B, PDCD6IP, PDE4D, PDE6D, PDHA1, PDHB, PDHX, PDIA3, PDLIM3, PDP1, PDZD8, PEBP1, PEBP4, PECAM1, PELP1, PEMT, PEX1, PEX10, PEX11B, PEX12, PEX13, PEX14, PEX16, PEX19, PEX2, PEX26, PEX3, PEX5, PEX6, PEX7, PFKM, PGAM2, PGK1, PGM3, PGR, PGS1, PHB1, PHGDH, PHKA1, PHKA2, PHKB, PHKG2, PI4K2A, PI4KA, PIGA, PIGB, PIGC, PIGF, PIGG, PIGH, PIGK, PIGL, PIGM, PIGN, PIGO, PIGP, PIGQ, PIGS, PIGT, PIGU, PIGV, PIGW, PIGX, PIGY, PIGZ, PIK3C2A, PIK3C3, PIK3CA, PIK3CB, PIK3CD, PIK3CG, PIK3R1, PIP4P1, PIP4P2, PISD, PITPNA, PITPNB, PITPNC1, PITPNM1, PITPNM2, PITPNM3, PITX2, PKD2L1, PKHD1, PKP2, PLA1A, PLA2G10, PLA2G12A, PLA2G12B, PLA2G15, PLA2G1B, PLA2G2A, PLA2G2C, PLA2G2D, PLA2G2E, PLA2G2F, PLA2G3, PLA2G4A, PLA2G4B, PLA2G4C, PLA2G4D, PLA2G4E, PLA2G4F, PLA2G5, PLA2G6, PLA2G7, PLAAT2, PLB1, PLCB1, PLCB2, PLCB3, PLCB4, PLCD1, PLCD3, PLCD4, PLCE1, PLCG1, PLCG2, PLCH1, PLCH2, PLCXD1, PLCXD2, PLCXD3, PLCZ1, PLD1, PLD2, PLD3, PLD4, PLD6, PLEC, PLEK2, PLEKHA8, PLEKHG5, PLEKHH1, PLEKHM1, PLEKHM3, PLIN4, PLN, PLOD1, PLOD2, PLP1, PLPP1, PLPP2, PLPP3, PLPP4, PLPP5, PLPP6, PLPP7, PLPPR4, PLPPR5, PLSCR1, PLSCR2, PLSCR3, PLSCR4, PLSCR5, PLTP, PMM2, PNLIP, PNLIPRP1, PNLIPRP2, PNLIPRP3, PNP, PNPLA1, PNPLA2, PNPLA3, PNPLA4, PNPLA6, PNPO, POLG, POLH, POLR2C, POLR2G, POMGNT1, POMT1, POMT2, PON1, PON2, POR, PORCN, POU3F4, PPARA, PPARD, PPARG, PPIB, PPIE, PPIG, PPP1CB, PPP6R1, PPT1, PPT2, PRCD, PRDM16, PRDM5, PRDX1, PRDX2, PRDX5, PRDX6, PREX1, PRF1, PRKAG2, PRKCA, PRKCB, PRKCD, PRKCE, PRKCG, PRKCH, PRKCI, PRKCQ, PRKCZ, PRKD1, PRKD2, PRKD3, PRKDC, PRKG1, PROP1, PRPF38B, PRR12, PSAP, PSKH1, PSME3IP1, PSRC1, PTAFR, PTCH1, PTDSS1, PTDSS2, PTEN, PTK2, PTK2B, PTPN11, PTPRC, PTS, PUM2, PUS1, PYCR1, PYGL, PYGM, QDPR, RAB11FIP2, RAB23, RAB5A, RAB7A, RAC1, RACGAP1, RAF1, RAG1, RAG2, RANGRF, RAP1B, RAP2A, RAP2B, RAPGEF2, RAPSN, RARS2, RASA2, RASGRP1, RASGRP2, RASGRP3, RASGRP4, RASSF1, RASSF5, RBM20, RD3, RDH12, REEP1, RELB, REPS1, RFX5, RFXANK, RFXAP, RGS10, RGS16, RGS19, RGS2, RGS20, RGS4, RGS7, RGS7BP, RHBDF2, RHD, RHO, RHOB, RHOU, RIT1, RLBP1, RNASEH2A, RNASEH2B, RNASEH2C, RNF167, ROCK1, ROCK2, RP2, RPE65, RPGR, RPGRIP1, RPGRIP1L, RPS6KA3, RRAGC, RRAS, RRAS2, RS1, RSPRY1, RTEL1, RYR1, RYR2, S1PR1, SACS, SAMD8, SAMHD1, SBDS, SCARB1, SCD, SCD5, SCGB1A1, SCIN, SCN10A, SCN1B, SCN2B, SCN3B, SCN4B, SCN5A, SCN8A, SCO2, SCP2, SCRIB, SDCCAG8, SDR9C7, SELENOI, SELENOK, SELENON, SEMA4G, SEPSECS, SERINC1, SERINC4, SERINC5, SERPINF1, SFTPB, SFTPC, SGCA, SGCB, SGCD, SGCG, SGMS1, SGMS2, SGPL1, SGSH, SHH, SHOC2, SHROOM4, SI, SIDT2, SIRT6, SKIC2, SKIC3, SLC10A1, SLC10A2, SLC12A1, SLC12A6, SLC16A2, SLC17A5, SLC19A3, SLC22A5, SLC25A1, SLC25A13, SLC25A15, SLC25A17, SLC25A20, SLC25A4, SLC26A2, SLC26A4, SLC27A1, SLC27A2, SLC27A4, SLC27A5, SLC2A10, SLC2A4, SLC35A3, SLC37A4, SLC39A4, SLC46A1, SLC4A1, SLC4A11, SLC52A1, SLC52A2, SLC6A8, SLC7A11, SLC7A7, SLC8A1, SLCO1A2, SLCO1B1, SLCO1B3, SLCO4A1, SLMAP, SMAD2, SMAD3, SMAD4, SMAD6, SMARCA4, SMARCAL1, SMG5, SMN1, SMN2, SMO, SMPD1, SMPD2, SMPD3, SMPD4, SNAP23, SNAP25, SNCA, SNTA1, SNTG1, SNX17, SOAT1, SOAT2, SOD1, SORT1, SOS1, SOS2, SP110, SPATA7, SPG11, SPG21, SPHK1, SPRED1, SPRED3, SPRY2, SPRY4, SPTLC1, SPTLC2, SPTLC3, SPTSSA, SPTSSB, SQSTM1, SRC, SREBF1, SSR1, SSTR5, STAC, STAC2, STAC3, STAP1, STAR, STARD10, STAT1, STAT2, STAT3, STING1, STK16, STK4, STMN1, STMN2, STMN3, STOM, STRIP1, STX11, STX1A, STX4, STX7, STX8, STXBP2, SUCLA2, SUMF1, SUOX, SURF1, SYNE2, SYNE4, SYT1, SYT7, TAF1A, TAFAZZIN, TAGLN, TAT, TBC1D23, TBC1D3, TBX1, TBX20, TBX5, TBX6, TBXA2R, TCAP, TCIRG1, TCTN1, TCTN2, TCTN3, TDRD15, TEAD1, TECPR2, TECR, TECRL, TF, TFRC, TGFA, TGFB2, TGFB3, TGFBR1, TGFBR2, TGM1, TH, THEM4, THEM5, TJP1, TK2, TLCD1, TLR2, TLR4, TLR9, TMC4, TMEM138, TMEM216, TMEM229B, TMEM231, TMEM237, TMEM258, TMEM38B, TMEM43, TMEM61, TMEM67, TMEM70, TMEM86B, TMLHE, TMPO, TMTC3, TMX1, TMX2, TMX4, TNFRSF10A, TNFRSF1A, TNFSF10, TNFSF11, TNIK, TNNC1, TNNI3, TNNT2, TNS2, TNXB, TP53, TP53BP1, TPM1, TPP1, TPTE2, TRAPPC1, TRAPPC11, TRAPPC3, TRAPPC4, TRAPPC5, TRAPPC6A, TRAPPC6B, TRDN, TREML1, TRIM32, TRIM63, TRIP10, TRIT1, TRMO, TRMU, TRPC3, TRPC6, TRPC7, TRPM4, TRPM6, TRPV1, TSEN2, TSEN34, TSEN54, TSFM, TSPAN12, TSPAN32, TSPAN7, TTC7A, TTC8, TTC9C, TTN, TTPA, TTR, TUBA1B, TULP1, TXK, TXN, TXNRD1, TYMP, TYR, UBA1, UGCG, UGT1A1, UGT1A10, UGT1A3, UGT1A4, UGT1A5, UGT1A6, UGT1A7, UGT1A8, UGT1A9, UGT2A1, UGT2A3, UGT2B10, UGT2B11, UGT2B15, UGT2B17, UGT2B28, UGT2B4, UGT2B7, UGT8, UNC13A, UNC13B, UNC13C, UNC13D, UNC5B, UNG, USH1C, USH1G, USH2A, USP1, USP24, UTRN, VAMP2, VAPB, VAV1, VAV2, VAV3, VCL, VCP, VDAC2, VLDLR, VMO1, VMP1, VPS13A, VPS13B, VPS45, VPS53, VRK1, WAS, WHRN, WNT1, WNT3A, WNT5A, WRN, XPA, XPC, YES1, YKT6, YTHDF3, YWHAE, ZAP70, ZBTB24, ZCCHC12, ZCCHC13, ZDHHC1, ZDHHC11, ZDHHC11B, ZDHHC12, ZDHHC13, ZDHHC14, ZDHHC15, ZDHHC16, ZDHHC17, ZDHHC18, ZDHHC19, ZDHHC2, ZDHHC20, ZDHHC21, ZDHHC22, ZDHHC23, ZDHHC3, ZDHHC4, ZDHHC5, ZDHHC6, ZDHHC7, ZDHHC8, ZDHHC9, ZFPM2, ZMPSTE24, ZNF232, ZNF469, ZNF594, ZPR1, ZZEF1
